Source: Rummagene, which extracts columns of genes from supplementary tables. Genes are given as human symbols even where the study used another organism, and not in the table's order.

Genes (23): ADD2 CDC42BPB CLEC1A CYP2E1 DGKQ ELMO3 LINGO1 LTBP4 LY6G5C MEIS1 MSI2 NEDD9 NKAIN1 PAQR4 PRDM16 RCOR1 RHBDF2 SLC39A4 SPATC1L TMEM154 TRAF3 TSPAN14 ZIC1
Column: v1.xml-Table_2-Gene

Genes (23): C1QA CCL23 CCL7 CXCL1 CXCL10 CXCL8 FGF2 IKBKG IL15 IL17D IL18 IL18R1 IL1R2 IL6 IL7 IRAK1 IRAK4 KYNU PARP1 SIGLEC1 SIGLEC10 TLR3 TRIM21
Column: v1.xml-Table_4-Protein

Genes (44): ACBD5 ADD2 CDC42BPB CILP2 CLEC1A CYP2E1 DGKQ DPCD EFCAB13 ELMO3 ESRRB FOXM1 IFT27 LINGO1 LMF1 LRIG1 LTBP4 LY6G5C MAN1C1 MEIS1 MLIP MSI2 NEDD9 NKAIN1 OR10T2 PAQR4 PRDM16 PRDM7 PRSS21 RCOR1 RHBDF2 RPRD2 SACK1H SLC39A4 SORD SPATC1L SRPRB TADA2A TBX20 TCF25 TMEM154 TRAF3 TSPAN14 ZIC1
Column: Table_1.XLSX-Supplementary_Table_S1-gene_symbol

Genes (51): ACBD5 ADD2 ANTXR2 ARHGEF38 BEGAIN CDC42BPB CILP2 CLEC1A COLQ CYP2E1 DEFB104B DGKQ DPCD EFCAB13 ESRRB FOXM1 HLA-F IFT27 LINGO1 LMF1 LRIG1 LTBP4 LY6G5C MEIS1 MLIP MSI2 NEDD9 NKAIN1 OR10T2 PAQR4 PIGQ PRDM7 PRSS21 RCOR1 RHBDF2 RPRD2 SLC39A4 SORD SPATC1L SRPRB TADA2A TBX20 TCF25 TMEM154 TRAF3 TSPAN14 TTC7B TTI2 WDR90 ZFP1 ZPLD1
Column: Table_2.XLSX-Supplementary_Table_S2-gene_name

Genes (7): DGKQ ELMO3 LRIG1 LTBP4 MEIS1 PAQR4 ZIC1
Column: Table_5.XLSX-Supplementary_Table_S5-Gene

Genes (60): ANGPTL2 ANGPTL4 B4GALT1 BSG C1QA CCL23 CCL7 CD58 CDON COLEC12 CTSO CXCL1 CXCL10 CXCL8 DBNL EGLN1 FGF2 FSTL3 GMPR HCLS1 IFNGR1 IFNLR1 IKBKG IL15 IL17D IL18 IL18R1 IL1R2 IL6 IL7 IRAK1 IRAK4 ITGA11 KYNU LAIR1 LGALS4 LGMN NBN NFATC1 NT5C3A OSCAR PADI2 PARP1 PCDH1 PRELP PRSS8 RABGAP1L ROBO1 SAMD9L SERPINB8 SIGLEC1 SIGLEC10 SPINT2 SPON1 TFF2 TLR3 TNFRSF11A TPP1 TRIM21 WFIKKN2
Column: Table_6.XLSX-Olink_60_DAPs-Protein

Paper: PMC13710251
